Source: Rummagene, which extracts columns of genes from supplementary tables. Genes are given as human symbols even where the study used another organism, and not in the table's order.

Genes (6): SENP1 SENP2 SENP3 SENP5 SENP6 SENP7
Column: ijbsv06p0051.nxml--SENP_isoform
Caption: since the regulatory function of SUMOylation on PML-NB related processes such as transcription 14, 11**3**  Effect of SUMOylation on transcription factors present in the PML-NBs. Several transcription factors have a predicted PDSM motif but have not been shown to be SUMOylated (ARI3A, Ataxin7, FLASH, HDAC2, HHEX, HIRA, LBP1, mTOR, MZF, NCOR1, NR4A1, PAR4, PAX5, SIRT1, SKI, SP140, THAP1 and ZNF24). About the remainder of the transcription factors associated with PML-NBs there is no available data regarding SUMOylationARNTBACH2CBPC-FOSC-JUNC-MYBDaxxEZH2GATA2HDAC1HIPK1HIPK2HSF2LEF1MEF/ELF4NCOA2 (human, GRIP1 mouseNCOR2NFATNR5A2p14ARFp53p63p73PIASyPLZFPMLpRBRFP/TRIM27RNF4SATB1SIN3ASIZNSMAD3SP1SRFSUZ12TCF4TIF1/TRIM24TIP60TR2TTRAPZNF198ZNF451

Genes (28): ARHGAP24 ARNT BACH2 EZH2 FOS GATA2 HDAC1 HIPK1 HIPK2 HSF2 KAT5 LEF1 NCOR2 NR5A2 PML RNF4 SATB1 SIN3A SMAD3 SP1 SRF SUZ12 TCF4 TDP2 ZBTB16 ZCCHC12 ZMYM2 ZNF451
Column: ijbsv06p0051.nxml--Name

Paper: PMC2808052
